Paper: PMC6146656 (part 3 of 3)
Gene lists read by software from the paper's tables and supplementary files (Rummagene). Names were converted to human gene symbols, whatever the organism studied; row order is not kept.

Column: mmc3.xlsx-RNA_Cluster_6-Gene_Name
Genes (779): GREM1, SRPX2, PEAK1, MEIS2, SLFN5, CD59, PLEKHG2, APCDD1, SNTB2, DBN1, IMPDH2, PLSCR3, ARPIN, APOBEC3C, SERPINF1, SERPINE1, FBN1, DSEL, PALLD, PKM, IL1R1, P4HA2, TCF12, CDC42EP3, RRAS, AURKB, HFE, TSPAN5, TNS3, PRKCA, ENG, TPM1, CALD1, CLMP, HSPB1, STAT6, ANPEP, DTWD1, S100A16, CTBS, ACTC1, NFIX, L3HYPDH, PHLDA1, PTGS1, FERMT2, TNS2, GNB4, ITGA1, SELENBP1, GAS1, COL4A1, LAMA4, ADD3, ASCC3, LOXL1, TSEN15, ITGBL1, FBLN2, CDH13, FILIP1L, KIF2C, PNPLA6, MARCKS, TCF4, SPDL1, SRM, FNDC3B, CTNNA2, GPX8, IGFBP6, PSMB10, MMP14, STON1, RCN3, PTGIS, CD248, RUNX1, VWA5A, TRAPPC5, TNS1, MAB21L2, CIT, SEC24D, G6PD, CCNA2, LMO7, MYPN, LDHA, MFAP4, DDAH1, NT5C, COL6A1, SSH1, CAVIN3, IRAG1, ERAP2, RPLP1, BMP1, GOLIM4, EFEMP2, CSRP1, SNX18, PTX3, ALDH1A1, CUL7, EIF6, PLK1, QPRT, SMARCA1, STOM, ZDHHC2, P4HA3, IQGAP3, CD151, LAMA2, TSR3, NID2, CNTNAP1, CAT, ANGPTL4, TNFAIP8, CAV2, SNX17, LIMCH1, LPAR1, MIMS2, LRRC17, DSTN, SFRP1, XYLT1, ARHGAP29, NR2F1, ARHGAP18, MED16, VAMP4, GPNMB, SUMF1, CTHRC1, PDCD1LG2, PCDH18, C3, ZBTB47, THBS2, FAH, CEMIP, STMN2, CUL4B, TPM4, GBE1, MGARP, TAF15, ITGA4, ELN, TIMP1, CRISPLD2, PRSS23, COL14A1, ARL2, MME, RPL7L1, H6PD, NDC80, ABCA2, PPP3CA, RAD23A, TACC3, DST, SLC16A7, AKR1C1, DAAM2, ERCC6, WDR1, TCEA3, ACTR3, TGOLN2, COL5A3, TAX1BP3, FAM114A1, LIN7A, LGALS1, ACTN4, MT2A, CAPNS1, GBP2, ANXA6, COL5A2, ATP8B2, FHL1, TBX3, GULP1, MAMDC2, ZMAT3, CERCAM, MTHFD1L, PSMD10, PIMREG, CTSB, MYOF, CCDC80, FOXO3, ARHGAP24, PTPRG, SIPA1L1, IFT56, IGFBP4, C7, IL6ST, DGKA, NFIL3, SPIN1, CPXM2, FZD7, SGCD, PLAT, IGF1R, RIN2, EPS8, IFT88, FGF2, ID3, EHD3, VIM, CCDC124, MYLK, TADA3, NHSL2, RHOBTB3, DENND2B, TWSG1, GOLGA3, TSPAN4, TRANK1, RFXANK, RPS19, CEBPD, MYH9, EPS8L2, LOX, LUM, TRAM1, SEMA3C, TLN1, CFL1, HEG1, SVEP1, NRP2, TCEAL4, HTRA1, PTPN13, STX2, TUBB6, TNFRSF11B, FHL2, CCND1, TENM2, KDM8, FAT4, ADAMTS1, GRAMD2B, EMILIN1, STAMBPL1, IGDCC4, GSDME, FAS, FBLN5, MBNL1, SGSH, FHL3, TCEAL1, LAPTM4A, C8orf82, ASS1, SLC9A7, CYP20A1, ADAM12, MEGF8, MDFIC, ROBO2, LAMB3, PCDHGC3, ADGRA2, PRR11, DIXDC1, MYADM, LRRN4CL, ITFG2, ANKRD28, POTEE, FAM177A1, OLFML3, ADH1B, PRRT3, TPM2, PGM1, NAV3, VCAN, LDB3, ARHGEF40, ATP2B1, NRP1, ZNF512B, ZEB1, GPR176, GYS1, BET1L, WIPF1, SIDT2, PDCD4, HAUS4, OLFM2, NT5E, ARID5B, CREB3L2, ATP2B4, HSD17B11, MYL3, TNC, TRIO, MYL6, FRMD4A, CBR3, CDCA3, MRPL54, PTK7, IKBIP, COL6A3, HRH1, ABCA13, PEAR1, PLEC, SLIT2, TMT1A, MAB21L1, RBMS3, CA5B, CYP1B1, DDR2, PLA2R1, PPP1R14B, GAS6, MRC2, PARVA, UGDH, MAP3K20, FLNA, SSB, WNT5A, MASP1, TUBB4B, ZNF503, SDC1, COPS7A, WNT5B, WDR41, IGFBP5, DNMBP, CCN2, ID1, PCYOX1, SDSL, RFTN1, THBS1, DPYSL3, H1-1, CNRIP1, SNTB1, AXL, DRAP1, KPTN, RPS18, PHLDA3, MXRA5, KIF20A, GGACT, SCUBE3, SEC31A, CD109, IFT81, TMSB10, VAMP5, USP53, LAMB1, EFEMP1, PRKD1, AP2M1, PCOLCE, LMCD1, LPXN, UBE2C, PLTP, GBP1, PLPP3, MTHFS, BST1, PBX3, P4HA1, ALDH1L2, GGT5, CALHM5, MVP, BAG2, TRPT1, SPATS2L, HMBS, SERPINH1, GJA1, COL5A1, SH3PXD2A, FSTL1, TUBA1A, IFT80, THBS3, FKBP10, RAVER1, HOXA13, LPP, IAH1, TBC1D5, TNFRSF10D, PRMT2, CCDC85B, FRMD6, RPL22, CKAP4, TMOD3, PAPPA, ZFP36L2, FBLN1, FGFR1, CAVIN2, NQO1, SH3BGRL, SPARC, PRICKLE2, SLC44A1, CLU, NTM, KIF4A, TMEM263, SPATA20, CTSK, XPC, PLAC9, CCN1, ERBB2, NAALADL2, FTL, C1R, JCAD, SBSN, UGP2, VEGFC, VCL, CITED2, MYL9, LRRC15, PTN, GLIPR1, OSBPL5, DPY19L4, CRTC3, IFT57, BCL9L, REEP2, CCDC71L, TENM4, COL16A1, TCAF2, MTCL1, PXK, GLT8D1, RPL10, CRABP2, DAPK2, TBX5, TEAD1, AFF3, COMP, SETD7, PIAS3, PHLDB2, POGLUT3, CUEDC2, IPO4, TCTN2, ARL2BP, CAV1, KANK2, SLC8A1, ENO1, AMOTL1, C1S, GLT8D2, ZYX, MINDY2, IFITM3, GNG2, COL12A1, SSPN, PIK3R1, ABHD14B, DCN, MAP4, PDLIM7, RNASEL, CTDSP1, RPL18A, FKBP1A, ZBTB38, ZC3HAV1L, C11orf68, FAT1, RECK, PDE4DIP, SUMO3, LAMC1, ALDH7A1, DNAJB4, MSRB2, CNN2, CD44, PHPT1, A2M, DCLK2, GALNT5, CSRP2, NUDT2, DHRS4, METTL26, FBLIM1, FEZ2, WDR13, ANGPT1, PTPN18, PDIA5, DPP4, STC1, PLXNB2, TRHDE, ZNF446, HSPA2, MAML2, TOP2A, EXT1, TAGLN, ALCAM, TNRC18, RND3, YAP1, COL7A1, GNAI2, PLOD2, CNPY4, PFN1, RPL22L1, RPS27, GAPDH, SULF1, PRDX6, COL1A2, FAP, MAGED1, FAM20A, STMN3, IRS1, PHF1, NTN4, CRK, CHST14, CCDC8, RPL3, RPL10A, GSTP1, DKK1, CRYAB, POSTN, PDE1C, UBASH3B, ARSA, P3H4, MSRA, DYNC2H1, SERPINE2, LIMS2, PRELP, HSPG2, FMN2, NIBAN2, FAM50A, AHNAK, SP140L, LRP1, NGRN, NXN, TUBB2A, NNMT, CHMP2A, ACTN1, SUGCT, DCHS1, TUBA1C, UACA, ASPH, LHPP, P3H3, ITGAV, HMGA2, CPS1, CRIM1, ITGA11, PSD3, RPS4X, EHD2, CASP1, SPC24, LIMA1, TPT1, DLGAP5, MT1E, ANTXR1, CAP2, JPH2, TMEM43, CLIC4, FKBP9, NT5DC2, VPS51, CDKN1A, SLIT3, RPS8, RPL13A, NR2F2, ZFP36L1, RHBDF2, RPL12, MMP2, SYNPO2, APOB, TGFBR2, TBC1D8B, ITGB5, CMBL, TCEAL3, STC2, ANLN, CCDC9B, FOSL1, ALPK2, TBC1D2, ABCC3, IFI16, TMTC1, IRF2BPL, GPX4, GLIPR2, NEK7, SEMA5A, CAMK1, WNT2, GPX1, COL18A1, PDLIM2, ZHX3, VGLL3, BGN, NID1, ANXA1, MXRA8, TGFBI, CDA, NEXN, TXNIP, RHOJ, ARMCX2, IFT122, RSU1, OBSL1, POFUT4, KIAA1217, MGST1, RIPOR2, PAPSS2, DOCK1, IGFBP3, APOD, RAB30, MAVS, RIN1, SH3BGRL3, APPL2, BCAT1, STARD13, DAB2, IFT140, GPCPD1, CARM1, ABLIM3, ANXA2, GANC, BIRC5, ELL2, FOXF1, TIMP3, ITSN1, LXN, COL6A2, NUCKS1, ANO6, ALDOA, PXDN, SH3PXD2B, S100A6, ZCCHC24, CACNA2D1, FAM120C, HIPK3, TRIM16, RBM3, MOXD1, SYNC, LMOD1, COL8A1, COL4A2, NEK6, PRRX2, PCDHGC5, AKR1C3, COL3A1, PDGFRA, ZNF532, GLS, CDH11, FKBP7, TMEM119, H1-3, SYNPO, SOD2, FN1, GLRX, PDGFRB, COL1A1, THSD4, S1PR3, PRRX1, ADAM9, THY1, MSRB3, FRRS1, GBP3, H3C1, ITGB1, COL15A1, HSD17B6, APCDD1L, CYBRD1, TTYH3, OSMR, DNAH5, GOPC, TPCN1, LTBP1, CAVIN1, GPC1, LTBP2, ARPC5, FBN2, ALX4, RPS6KA2, RPS6KA4, AGA, ANP32B, ACTB, NOP53, NEDD8, COPZ2, PDLIM5, BICC1, TGFB1I1

Column: mmc3.xlsx-RNA_Cluster_7-Gene_Name
Genes (1127): SAR1B, ZFAND3, GMPPA, STAM, HDAC6, PLXND1, DPCD, NRBF2, BRF2, SMYD5, ADSL, NUDT1, MAP2K3, CLNS1A, MTMR6, AMPD2, TOR4A, HGS, SPAG5, CCT8, CFAP36, PLXNA3, ZDHHC5, YWHAQ, WDR4, TBK1, CLIP1, AKAP11, DIAPH3, BTBD1, ZWILCH, TRIP6, NCAPD2, FRMD8, TYMS, SCRN2, UBE2Z, SRGAP1, EFHD2, LZTFL1, USP4, TBCEL, HEBP2, MAP2K1, VPS28, HDDC3, PKN1, PPAT, CDCA5, MAP2K2, NPR3, AKR7A2, CHST3, SAMD4B, ARHGAP35, ACTBL2, GINS2, RBCK1, S100A3, ACTR3B, AVEN, PPP1R9B, JAK1, SCRN3, CINP, PPA1, PRKAR1A, UBE2G1, CDK2, TBCA, ZKSCAN1, BAG3, PLIN2, PRKAR1B, PNPO, CHMP4A, ARFGAP3, ZFYVE21, ERC1, NHSL3, YARS1, SLK, HDDC2, TTC28, ARHGEF12, EXOC1, HIKESHI, ARPC2, MARK2, CAST, TMOD2, BCAR1, DERA, PPP6R1, ERCC6L, UXT, CAMK4, ATG4B, VPS36, LRRC42, TBC1D17, SMS, WDR44, TECPR2, GART, CCT6A, AKT1S1, PSME2, PPP4R1, TRAF5, DHDDS, OSTF1, NPEPPS, H1-2, PANK2, PPM1F, CEP170B, THUMPD3, INPP1, WDFY2, PIEZO1, HDGF, TNFRSF12A, DIMT1, RRM2, SIRT2, AFG2B, BRCA2, GAMT, METTL13, ASIC1, JPT1, TANC1, UFC1, SMC4, HERC1, TTC4, POMT2, LRRC1, PLCG1, ATXN10, ESPL1, NAP1L4, NAP1L1, DIP2A, BSDC1, DCAF8, PMM1, IFT20, PARP4, CZIB, STING1, DDX54, WNK1, NRBP1, EGFR, AGL, FNTA, EXOC7, PARK7, SMAD1, RNLS, PUS7L, INPPL1, PDXK, MAP1LC3B, NUDCD2, KLHL27, TXN, RBBP9, COTL1, KIF20B, AHCY, POU2F2, ADAT1, TENT2, TSG101, MADD, RTF2, RNF34, RAB11FIP2, NUDCD3, BECN1, QSOX2, MYO9B, SNX1, FGD4, ARMC6, LRRC40, PITHD1, SRF, TALDO1, DHFR2, FASN, TWF2, SUGP2, GALM, SORD, NOL12, BLVRB, PPFIA1, GFPT1, CXorf38, PGGT1B, DENND10, FOXJ2, PPIA, MYL6B, AGFG2, SBF2, CIBAR1, PREPL, TCP11L1, ERI3, VPS37A, EVA1A, SGCB, HARS1, STK24, KCNMA1, IGSF8, LRSAM1, SZRD1, GNPDA2, UBFD1, TPI1, PPCS, XPNPEP1, ADO, MAPKAP1, FAM135A, DOCK10, PTPN12, NOTCH2, FBXL17, GFPT2, ARHGAP22, PITPNB, RABIF, DDX59, LTA4H, CFL2, CAPN7, TRIM14, ADD1, CAD, CTIF, SYNJ2, CPPED1, DVL3, CTNNB1, SMAD5, ANKS3, PPIP5K2, NT5C2, GSTO1, SNRK, RIPOR1, CDK17, RANBP1, CLASP1, PDCL3, ATXN3, MAPRE1, PAFAH1B2, IRF3, FNBP1, TBC1D4, DPYSL2, TBC1D9B, MEMO1, PRKAG1, TP53BP1, VPS4A, CNOT4, AFAP1L1, NCOA4, UBE2Q1, CASK, EPHB2, DCAF16, NUS1, PPP3R1, UBXN6, HERC4, CC2D1B, MAP3K7, METAP2, THOP1, ARFIP1, GDI1, NFATC4, KCTD15, COMMD7, PRKAB2, NEDD1, HOMER3, ATIC, TP53I3, FN3KRP, ALAD, MEF2A, HOOK3, PCDHGB5, NRDC, SOD1, DPP3, GPN1, BIN1, CD81, WARS1, PFKP, HGSNAT, ROCK2, ITPKC, USP47, LDHB, APBB2, KDM5D, WDFY3, DCTD, SSH3, KLC1, MTMR10, CKAP2L, ZNF267, CAPN2, CAPZB, PLCB4, ARHGAP17, CRKL, PRMT3, PIN4, ELMO2, NCKAP5L, UBE2N, TTC27, DCTN5, ITGA2, SH3GL1, ASAP3, BOD1, DYNLT1, PTGR1, ILK, CIP2A, AP3M2, CDV3, CDC42EP4, TBCD, UBA5, CDK4, SKA3, DNAJC14, GIPC1, EVC2, CBX6, NAA16, CRTC2, MAP2K5, ECE1, LMAN2L, RIPK1, MAP4K4, PLIN3, DDX19B, TUBGCP3, ITPA, TUBB4A, ARHGDIA, DCPH1, CTTNBP2NL, OLA1, ZFP90, CHMP1A, LRRFIP1, TTLL12, DNM2, PXDC1, ANAPC1, DAB2IP, SMURF2, RAC1, AIDA, TPD52L2, RRM1, PRPS1, NIF3L1, MGMT, PHACTR2, PDRG1, CEP135, DPYSL4, DENND4C, HAUS6, TXNDC17, ITGA6, NECAP2, YWHAH, ADI1, PRUNE1, IRAK4, VAT1L, UBE3B, CAB39, MKNK1, GRK2, SRP14, CAP1, RABEP1, ARHGAP10, ARHGEF11, STXBP5, OSBPL10, ARHGEF1, GSPT1, HDAC7, MAP4K3, FZD1, WDR19, ANKMY2, GMFB, MALT1, APPL1, DPP9, SDC2, ATG12, SGTB, UNC5B, UBP1, TAPBPL, MRAS, SEC14L2, CORO1C, STK11, NOB1, COMMD1, SACS, TTC9C, RAP1GDS1, CALM1, TRIM47, IFT74, AP3S1, DCK, BLOC1S3, PFKM, CLIP2, HSPA12A, PRKG1, SASH1, ANK1, LRRFIP2, DCPS, PPME1, IMPDH1, PGM3, PRTFDC1, PRKACB, CENPE, ZNF292, PSMD5, RFLNB, DTNBP1, NR1H2, BCR, MTR, PPFIBP1, PFDN2, STAM2, UBA6, DCBLD2, MT1H, CDC42BPB, PASK, NPR2, EIF5A, NUMA1, DNAJC17, DLGAP4, TXLNA, BIN3, DOK1, SRR, ASAP2, IRF2, MTPN, PPM1A, PRPSAP1, PAK2, RASA1, BRCC3, UBE2R2, RUFY3, NECTIN2, UBR4, CDK1, ROCK1, NFKB1, TIPRL, DIS3L2, TTC5, GNB1L, SETD5, FLII, ERBIN, ARL3, C5orf24, PPP1R12C, GSS, AKAP10, ABCC1, NUDT5, MTMR12, MID1, DCAF5, DNM1, SOS1, RNF14, RNF31, HMGB2, YEATS2, AK1, VTA1, MICAL1, ARFGEF1, BABAM1, PHLDB1, BID, STK38, F3, C14orf119, PRKCE, PRDM5, RIOK2, CNOT12, PDAP1, ANKFY1, CYRIB, PREP, EPB41L5, VAT1, MYO9A, KATNAL1, DMXL2, IDE, MAP3K3, HMCES, TSC2, GLO1, RABL2B, CRYBG3, SKIC3, RABGEF1, SYDE1, ABCE1, CTTN, PCLAF, METTL2B, PANX1, MYSM1, HEATR5A, TRIM5, PEA15, PLXNA1, TMEM106A, NUDC, HECTD1, MBD4, TSC22D3, TRIP10, MAP7D1, STMN1, MSL1, MSH3, CKS1B, UBE2D3, SNX5, OGA, ELP1, SH3KBP1, FBXW2, STK39, RRM2B, NADSYN1, CTNNA1, CEP97, TAOK3, SCRN1, CPAP, OTUB1, EML2, ARPP19, SH3GLB1, CACNA1C, PMVK, ANKIB1, CDK16, EIF5A2, SKIC8, NOAZFP, MAPK13, SH3BP1, GAPVD1, RFFL, AAMDC, PLEKHO2, ITPRID2, MAP3K2, ARPC3, DOCK5, MAP2K4, DYNLRB1, PTPN14, MYL12B, MOB3A, CYTH3, CCDC88A, ACAP2, ISCA2, NSMAF, ARAP1, SAE1, CCM2, PCNP, NEK3, ANKRD11, HLTF, ZFYVE16, TBC1D9, DOCK11, FABP5, CEP55, DUSP3, RWDD1, MAX, CYB5R2, TSR2, ACTR10, EPHB4, NARS1, MINK1, PIP4P2, BZW2, RGS10, MAP1B, MAPK3, NUTF2, DIAPH2, PPP3CB, VIPAS39, PLEKHA5, INPP4B, CYTH2, PTPN23, ABRAXAS2, RHBDF1, ENSA, PDCD6IP, TAB3, NDEL1, ZNF174, EFL1, EXOC5, GGPS1, ZBTB1, NCK1, FABP3, AP3B1, PTGR2, XPOT, PHACTR4, CCT2, CTPS1, ATG2B, URGCP, PDGFC, ANAPC5, ARAP3, CEP89, OSBPL2, DNM1L, HDAC8, CRYZL1, SERPINB9, CAPN1, ARPC1B, GNA11, MTHFR, PRPSAP2, TWF1, RELCH, PACS1, CASP8, FADD, SHROOM3, NIBAN1, CKS2, LIMD1, RNF216, PTMS, OPTN, TBCE, RIOK3, MYO10, PGLS, TBC1D15, RELB, EIF4H, MTSS2, TAB2, EEF2, FAM204A, DAP, BCL2L12, PKMYT1, PSMC3IP, PITX1, TPM3, KRIT1, MTM1, ARHGEF17, NUBP2, PSMF1, FBXL18, RILPL1, EXOC6B, CCDC25, PXN, DVL1, NOTCH3, RABL6, MOB1B, PRDX1, NEMF, MARK3, AKAP12, STK25, PEX19, BABAM2, DYNC1I2, ARPC5L, ELP2, GNB1, WDR37, CAPZA2, NEDD4, TANC2, SAR1A, STAT2, SETD3, HPS5, GBF1, DNAAF5, AKT1, CASP6, FHOD1, PACSIN2, SOWAHC, TBC1D2B, TAOK1, CDK6, MGLL, OSGEP, SNX29, TPMT, CSTB, PYROXD1, KNTC1, CHUK, PPP1R12A, PPP1R3D, DRG2, YWHAB, AP3D1, SHCBP1, RGP1, HPS3, ZSCAN26, OTUD6B, CDC42EP2, EXOC4, SWAP70, AP3M1, IRS2, KNSTRN, GSTM1, RICTOR, MZT1, PRKACA, GNPNAT1, PBK, DSE, LANCL1, CCDC43, HPRT1, OTUD7B, UAP1, DHFR, SETX, BLOC1S4, RAF1, FBXW8, AKR1B1, NHLRC2, DUSP11, GRK5, KIF14, CCDC50, DYNC1LI2, SERPINB1, BICRA, TAGLN2, PPP1R2, RHOB, REXO2, WDR91, NUF2, SLC25A46, MRTFA, TRMT112, RNASEH2B, PCBP1, FRA10AC1, TTL, C6orf89, ADSS2, VPS13C, GNAQ, TRIM2, FTH1, ATG3, CBL, DNAJC21, NEK9, MVB12A, ATOX1, NCAPG, KDM4C, HIF1AN, TIGAR, COMMD4, CRLF3, STK38L, ACP1, BLOC1S5, ISG20L2, MAP1S, APEH, SBF1, CCT7, DTX3, EPN1, FHIP2A, EPS15, PPP2R3A, ZPR1, DVL2, ECD, EFNB2, RIC8A, C1orf198, MYO1E, RBAK, ACVR1B, KIF23, PDCD5, DCTN1, TAGLN3, MEAK7, TUBGCP2, ARPC4, TAB1, QKI, PFN2, ACACB, FSCN1, PDLIM4, PAICS, ARF4, HINT1, VPS37B, SMAP2, CCDC91, MTCL2, BRAF, SDC3, PLPBP, LRP10, SUSD5, LASP1, CCNB2, TBC1D7, IPO7, RELA, KIF11, PPP6R3, LGALS3, MRTFB, LNPEP, PTPN11, BUB1, ALDH16A1, STK10, BTN2A1, OSBPL3, PRKD2, CCND3, GNG5, NCKIPSD, ACTR1B, ABRACL, PRPS2, ALS2, TBC1D22A, PKN2, NACC1, WDR7, TBCK, BDH2, NUDT3, RPS6KB1, LZTR1, SERPINB6, PEBP1, EML3, SRA1, PAPSS1, TULP3, SELENON, MLPH, EIPR1, SBDS, ABCF3, MYH10, ARIH1, RPAP2, ELOF1, UBE2H, PPFIBP2, FMO4, RAPGEF6, COMMD8, SH3BP4, EVL, CAMKK2, AK5, EXOC2, SNX7, WASHC4, BIRC2, PAWR, CDC37, CUEDC1, PSME1, AIP, IMPACT, ABL1, PJA2, ELP3, DYNLT3, HMMR, SHC1, NCALD, ANKRD52, MTHFD1, SGCE, CMPK1, ATE1, PRNP, CCDC6, ATG14, TMA7, RAPGEF2, PEPD, PGAM1, CDC37L1, SH2D4A, TXNDC9, STRA6, SNAPIN, PLEKHF2, BCAR3, STARD3NL, VAV2, FLNC, CAMSAP2, PPP5C, VPS50, NAMPT, RCBTB1, BZW1, OXSR1, CNN3, DNAAF9, EXOC3, MYO1B, NAA35, RAB3GAP1, DMWD, IGBP1, DENR, NUMB, GNPDA1, LOXL3, LIMS1, PDZRN3, ARHGAP5, LRRC57, WWC2, IKBKB, URI1, TBCB, ENOPH1, TTI1, ADH5, TSC22D1, AKT2, WASHC5, ACVR1, JAM3, NCAPH, MTMR2, CHEK1, TFG, GCN1, ARPC1A, RABGGTA, GPI, AZI2, NFKB2, HTT, SYAP1, EGLN1, ARFGEF2, CBFB, ACTR2, NF2, THTPA, PFKL, TANGO6, PIR, PIP5K1C, BKGD, TRIOBP, CYP4V2, TOMM34, APRT, PTPA, AAK1, PAK3, MEA1, DPP8, MTMR1, ARFGAP2, KIF5B, RNPEP, SIPA1L3, DYNC1H1, CARNMT1, SDC4, BAIAP2, PYGB, DBNL, EML1, PDZD11, FIG4, TOM1L1, NFYB, FBXO7, PDLIM1, NUDT15, ASAP1, EHD1, RABGGTB, TRADD, E2F4, PAIP1, NME1, INPP5A, SNF8, MAPK1, GPHN, YKT6, BOK, USP25, ADAT2, EIF4EBP1, EIF2AK4, TTC7A, PDPK1, EHD4, CAPG, RAPH1, SNX21, CEP57, IQGAP1, DCTN2, VASP, ESD, LRP12, MCTS1, GLTP, DDX19A, LSM1, GLUL, APAF1, ENAH, ZMYM1, RAP2B, GYG1, MDH1, CDCA8, MPG, DUT, CLASP2, SH3GLB2, USP9X, SERPINB8, PITPNA, WIPI2, NPTN, CHMP1B, CRMP1, CCT5, PLCB3, MSX2
